Gene lists read by software from the paper's tables and supplementary files (Rummagene). Names were converted to human gene symbols, whatever the organism studied; row order is not kept.

Genes (101): SHISA2, GMNC, KIF21B, PCDH1, CCDC102B, LRRC2, CYP1B1, LSMEM1, SLITRK1, EDN1, PLEKHA6, PLXDC1, CCN4, ACER2, KRT34, GRPR, FAM20A, GPR68, KRTAP1-5, ANK3, KCNG1, EHF, REM1, COL14A1, TZMP1, PALMD, FBLN2, SERPINB2, SMPD3, DIO3, PSG2, ATP8A2, MFAP4, ENPEP, EBF4, KRTAP2-3, TIMP4, TAC1, CEMIP, HR, HTRA3, CRABP2, GABBR2, ISLR, INA, TMEM26, TGFB3, CADM1, ARHGAP28, NPTX1, PSG1, FMOD, ANO1, EPGN, OLFML2A, NPTXR, ERFE, PCDHA10, KLHDC7B, ALPL, FOXE1, ADGRL3, UNC5B, AKR1B10, DDX3Y, RXFP1, NFATC2, ALS2CL, MTUS1, DUS4L-BCAP29, RIMS3, NPAS1, HSPB7, GGT5, PPARGC1A, HEY1, KCNJ12, EPHA5, PCDHAC2, PLD5, GUCY1A2, MEGF10, SIGLEC15, PTGDS, COXFA4L2, TIPARP, PLEKHA7, GUCY1A1, HEY2, KDM5D, SCG2, G0S2, CNTN4, GPM6B, ASB5, EDNRA, FAM13C, RPS10-NUDT3, APOE, RPS4Y1, ADRA1D
Column: 12903_2025_6827_MOESM2_ESM.docx-0-GENE

Paper: PMC12465968
